Paper: PMC10087204
Gene lists read by software from the paper's tables and supplementary files (Rummagene). Names were converted to human gene symbols, whatever the organism studied; row order is not kept.

Column: IJC-152-511-s002.xlsx-TABLE_S2-Unnamed_7
Caption: one of the iCAF subclusters (iCAF.1), Ogn expression was most prominent (Figure 2G, Tables **S1**)  TABLE S1 Marker genes to distinguish iCAF subclusters TABLE S2 Marker genes from stromal origin to distinguish iCAF subclusters  Click here for additional data file
Genes (215): CTHRC1 ITIH5 RCN3 LPAR1 EFEMP1 NCAM1 PEAK1 CYP1B1 COPZ2 CPZ ARHGAP20 MMP3 OLFML3 FKBP14 DLC1 MFGE8 IL1R1 C2 SDC2 TGFBR3 TMEM176A CNN3 COL14A1 GAS6 ACKR3 COL1A1 SERPINE2 BGN FBLN5 STMN2 CXCL12 DCN IFITM2 COL15A1 SOCS2 FBN2 ADAMTS5 ASPN SVEP1 SERPINF1 FN1 CTSB SFRP1 LHFPL6 EFHD1 GPC3 EPB41L2 FBN1 LMO2 OAF GAS7 TCN2 BASP1 ACTA2 CLEC3B ADAMTS1 PDCL3 GPC6 CCL2 EMP3 LGMN COL3A1 CDH11 DKK3 SOCS3 OGN PCSK5 ARSI SCN7A CLEC11A TMEM119 TAGLN MMP14 SPP1 PITPNA EBF1 TUBB2B CELF2 PCOLCE NOX4 PCDH19 PRRX2 GPX8 ZEB2 FBLN7 PID1 LRRC17 LRRN4CL TIMP3 MEDAG MFAP2 THY1 COL1A2 SERPING1 LSP1 FBLN1 PI16 FXYD6 CHL1 ABCA1 EMILIN1 LGALS1 TEK SOD3 TNS1 RASSF1 ZEB1 TSHZ2 GLIPR2 SPON1 CD248 SRPX2 CXCL10 NAV1 LAMA4 ZFHX4 AXL GSTM1 COL6A5 NFASC CTSA DACT1 POSTN SWI5 GPX7 SBSN CD302 TUBB2A FZD4 FHL1 GRN FZD1 SMDT1 MMP11 DPEP1 LAMA2 SRPX AEBP1 SCARA5 IGF1 MYLK LBP GAS2L1 C1QTNF6 DPYSL3 LUM COLEC12 MSN APOE SNX18 ADAMTS2 SERPINH1 SFRP2 FGFR1 PMP22 NOVA1 FEZ1 CTSK EMILIN2 MUSTN1 WNT2 LIMS2 MFAP4 FSTL1 EMP1 S100A1 TSPAN4 GPNMB TMEM176B NUPR1 NID1 MFAP5 HTRA3 SPARC EBF2 ANTXR1 HP TNXB GFPT2 GALNT16 SASH1 CPXM1 ADAMTS15 GM2A SULF1 GPX3 THBD ECM2 CYP7B1 VIT DDR2 MMP2 VIM ITGA5 ISLR FYN PLD3 CD34 COL5A1 PTGER3 MGP PRAF2 PCOLCE2 COL4A1 MAF SERPINE1 ZBTB20 MPP1 TUBA1A TPPP3 COL8A1 NFIX OSTF1 PPIC FAM216A
